Source: Rummagene, which extracts columns of genes from supplementary tables. Genes are given as human symbols even where the study used another organism, and not in the table's order.

Genes (7): PKM, PFKP, LDHA, GAPDH, RAC1, HK2, SLC2A1
Column: 41598_2025_Article_1698.nxml-Table_1-Genes

Genes (6): HK2, SLC2A1, PKM, LDHA, RAC1, PFKP
Column: 41598_2025_Article_1698.nxml-Table_2-Antibody

Paper: PMC12092591
